Paper: PMC8038540
Source: Rummagene, which extracts columns of genes from supplementary tables. Genes are given as human symbols even where the study used another organism, and not in the table's order.

Column: ijms-22-03766.nxml--Molecular
Caption: and several interleukins (IL-6, IL-12, IL-17, IL-23), all potential treatment targets (Figure 1 and **Table 1**)  Molecular pathways and corresponding agents tested in clinical trials in SLE and LNIFNIL-17AIL-12/IL-23IL-6IL-23CD40LCD40CD28-CD80BAFF/APRILCalcineurinBAFFCD20CD38BAFF receptorB-cellsPlasma cellC5C5aMASP-2Factor B
Genes (9): CD40 IL17A MASP2 IL6 C5 IFNA1 CD38 CD40LG TNFSF13B
